Paper: PMC7016761
Gene lists read by software from the paper's tables and supplementary files (Rummagene). Names were converted to human gene symbols, whatever the organism studied; row order is not kept.

Column: cells-09-00043.nxml--Unnamed_0
Caption: respectively. The total number of samples within the range of quantification is shown in **Table 3**  Spearman’s correlation between cytokines, chemokines, cells and NETs in CSFAnalyteCXCL1CXCL6CXCL8CXCL10MMP9TNFIL-6IL-17A
Genes (8): CXCL1, CXCL10, CXCL6, CXCL8, IL17A, IL6, MMP9, TNF
